Paper: PMC7518509
Gene lists read by software from the paper's tables and supplementary files (Rummagene). Names were converted to human gene symbols, whatever the organism studied; row order is not kept.

Column: mmc2.xlsx-Sheet1-Gene
Caption: Table S1. MAPSD Results for the Identified Risk Genes
Genes (665): RHBG NUP160 BRK1 CTDNEP1 TBX3 SLC44A1 GUCA1B SDCBP2 PCDH10 RAP2A VOPP1 LONP1 RBBP9 GULP1 ADRA2A NDUFB3 BCL11B GRIN2C IL12B CYP2C8 IFIT3 EEF1E1 BACE2 CHAC1 ESF1 FAM135A CNKSR2 STAU2 TRPV2 ZNF608 CRIPT SPTBN4 CACNB2 SLC15A5 KCNJ12 CCL16 GLIS1 PEX5L BDNF INA TRAK2 RIMKLB HTT CA12 ENPP6 EIF5 AP3S2 PACSIN2 LGI1 ICOSLG TAMALIN ALX4 RAB40A IBA57 PDIK1L KCNJ9 SNRNP27 TYMS ADGRL2 IFNA5 ATG16L1 ZFPM1 CYFIP2 ZNF70 DOC2B ANKHD1 ST8SIA4 NKX1-2 ZAR1 ZC3H12C PTGER1 YRDC ABCC4 SCAF4 EIF4EBP2 GUCA2B CIT GABBR2 GLS2 DLGAP2 CACNB4 P4HA1 TTC12 IFNB1 PCDHGA9 EMX1 SYT13 PDE8A IFNA8 NDUFAF6 AK8 KCNQ4 ADRA1B CARNS1 PNPLA3 FARSB MAST1 ADGRA3 OR4F16 NUP37 RYR2 KCNQ5 ADGRB1 NFASC LRP1B RBM3 CHRM2 PRM1 DIP2C CTTNBP2 EGFL6 NRXN2 SORT1 TAS2R41 RER1 IMPA2 SOBP TARBP1 SARAF RNF32 FLRT2 KCNJ3 B3GAT1 LDLR KLRF2 POLE3 DEFA1B VLDLR ARHGEF10L PPP1R9B OR4F29 OASL SPRYD7 APBA2 ACOT9 ESRP1 FGF9 EIF4G3 PITPNM2 RAVER2 RILPL1 PCBP3 ZNF710 CHRNB2 GRIA1 ARGLU1 NLGN1 SOX6 SRPK2 GPR3 GPRASP1 DRD1 PGLS SF3B5 SRI NCKAP1L CD320 ROGDI SCGB2A2 ZNF862 BPHL COPRS LMBRD1 DEGS1 ZMAT4 TMIGD1 SHANK1 BAALC CELF4 PRPF40A OR4F3 ENTREP3 NAT9 GPR17 CHRM5 ST8SIA3 CCDC124 THEM4 AP4M1 RPL36AL CRELD2 DSCAML1 C6orf15 KCNK4 FOXA3 PRKCG EPHB4 PRKRA KRCC1 NXPH1 ZNF385C GRIN3A MAGEA9 ZNHIT3 GNA14 CNTN4 CLPSL2 SLC4A10 SMCR8 SCN5A UCN CNTN3 ZCCHC9 ADGRA1 ITPR1 SNAP91 OMG MRPL54 ANXA9 S100PBP FGF3 LRP3 GRM4 CCDC141 TRIM47 IQCF3 CLEC11A ENO2 MIER3 NUP43 PPIL4 HRH3 HIGD1B NYAP1 GPC5 CHRAC1 NECAP1 VSTM2L FAM163A FGD2 KCNJ18 POU4F1 LRRC1 GCHFR PLEKHA8 PKIG NOL4L BLVRA RNASE2 RGS7BP LCP1 F7 MYO3A PDE4C DLGAP1 DGKZ CFAP141 CST11 CLCN4 SYN2 SNRNP70 ATP2B2 NTSR2 IRF2BPL KDELR1 SNRPA AP4E1 DEFA1 SLC31A1 NLGN3 NOS1 ZNHIT2 CDH9 EIF1AX DDR1 GCA ZNF567 ADRA1A PNOC ADAMTS6 RLN3 SNRPN GPR119 NCAN NBEAL2 CACFD1 P2RX2 NOS1AP KCNJ15 HTATSF1 CDH10 DEFB118 DLG4 TRPM5 SLC2A8 ATP6V1G2 MRS2 BPY2B RIOX1 FZD1 C1QTNF8 ADRB1 WIPF3 ALPG VCF2 ARL14EP GRIK3 PIKFYVE CHRNB4 CA8 AMPH N4BP2L2 BMERB1 ABCA3 LRRC47 GRIA4 UCK1 NGEF IFI27 ATP2B4 ATP1B2 NXF2B LAMC3 CLIC6 C6orf62 PCBP4 ADRA1D CELSR3 TIGAR MLNR PHEX IFITM10 DEFB1 C11orf68 TMEM253 KIAA0319L ZNF33A SH3GL1 REDIC1 TEF ZNF394 PON2 LACTB2 LRRC39 WNT5A ELP5 SH3GL2 RUFY2 ADAM22 CNR1 TFF3 BBOX1 CHRNA3 MLF2 DUSP12 TXNDC2 ELAVL2 S100B NRXN3 ZCCHC3 SKIC2 WNT2 MMP15 CHRM1 DHRS11 VARS1 PURA FZD3 MFRP ARNT2 SCN2A TANC1 TIAL1 NYX RBFOX1 HLCS SLC22A7 KCNJ4 CCM2 ARG2 MORN2 CDH23 NRN1L LYZL1 PSRC1 EPN2 ADAMTS4 GPR143 APBB1 KCNQ2 CCZ1 CDH17 GRIK1 SCN3A RNASEH2C NUDT12 REM1 DIPK1B SNX30 BMAL2 AGRP NLGN4X ISOC1 ST8SIA2 RBM47 DYNC1LI2 AP5B1 NDUFS7 ACSL4 PDX1 GDNF SPARCL1 EXOSC7 GRM5 NRXN1 OR5AS1 IL9 PAH GAS7 AHCTF1 HCN1 IDH3G PRKCB DHFR2 SP8 RLF UQCRQ HRH1 DLST ADCY10 CHRM4 C1RL SH3GL3 DEFA3 GNG7 CHRNA4 SERPINI1 RGL3 SLC6A9 FAM171B RBFOX2 A2M GNRHR PCP4 MTHFD2 CLDN23 SCN1B DMRTB1 FILIP1L NRCAM PTPN5 SLC17A7 POLA2 GRIN2A TCF21 RYR3 AAGAB CACNG2 HCRTR1 PRKACA HTR1D FZD4 M1AP NRARP DRD2 AGPS SIGLEC1 RBM42 KCNK10 SCAF11 SSBP1 C1orf116 PARM1 AOAH SUPV3L1 XAB2 HTR2A OTC CBLN3 RBPMS2 PSD3 CNTN5 IFNA2 CRYBB3 CCDC154 ZSWIM1 PDILT TMEM225B NDUFAF8 PLAC8L1 AP3B2 CEBPA SOHLH2 ABCA9 HHIP KANSL1L CEP126 RTKN2 RLN1 CRIP1 KLRF1 COMMD8 H2AC8 PTCH2 STRBP NCKIPSD CHRNA5 PLIN1 QPCT AKAP5 ZNF346 RAMP1 TMEM37 CHRNA2 FAM171A2 RELN GRIN1 SCGB2B2 UNG ZBTB46 ADRB3 GRIN2B SALL4 NTRK3 CCZ1B GRID2IP HMGXB4 RAC2 NCAM2 EIF1AY ALG12 CNTN1 KCNQ3 NTRK2 MAP1A GABRR2 PNMA3 EIF4E1B GDA IL13RA1 PTBP2 GPC3 TCEAL5 RPF2 ZNF181 NEUROG2 ZNF750 MBNL3 MMRN1 NXPH2 C2orf15 SCN1A HSCB GDPD2 CACNG7 SORL1 HAND2 CACNB1 MPHOSPH10 CAMK2N2 EIF4E NGDN CACNG3 MCHR2 INSL5 NRP2 KIAA0319 FZD2 NPFFR1 GTPBP1 IFNW1 LCORL EIF2B1 CCDC85A GRIN3B ZNF208 LUC7L3 CSNK1G2 DDHD1 SLITRK5 SHANK2 ECSIT CBR4 MAGEH1 RXFP1 AATF CA14 GTF2A2 APOE GPR26 KCNA4 IDUA MEGF11 SEMA4F ZSCAN31 BDKRB2 FRMD7 SCG3 HCN2 SNX24 CALB1 UTP20 SRSF9 FICD SYNJ1 MAPK12 AOC1 DLGAP3 STARD8 TMEM39B KRABD5 TRPC6 JAM2 RGL1 MBD6 ADAMTS3 ADK SMIM21 PRKCE PLIN2 CDH19 HCN4 ZC3H11A PRR30 SLC12A1 RAPGEF4 LRP8 SCGB1C2 TEX13B ZNF776 ARFGEF2 NCKAP1 ZNF683 RBM23 MOSPD1 MYO9A MEF2C CDHR2 UCP1 RALYL DLG3 CDRT4 SCN4A ATAD2B RBMX2 FBXL16 PSD SLC1A7 GTF2H2C NPAS3 ASTE1 TAS2R10 NKTR TEDC1 MBNL2 CAMK2N1 HPGDS MTCL1 AK6 KCNH1 EXOC6 BECN2 DDX52 IFIT1 SLC26A5 SRGAP3 GPR63 SLITRK1 CEBPG CLIP2 DLG2 QDPR WDR89 SATB1 MANEA

Column: mmc4.xlsx-Sheet1-SCZ_risk_loci_with_highest_signal_in_the_brain_afetr_signal_diffusion
Caption: Table S3. MAPSD Results Using the I2D Network
Genes (44): NRXN2 MEF2C CHRNA2 BDKRB2 CEBPG CELSR3 PNOC PRKCB EPN2 CHRNB2 DGKZ CSNK1G2 RBFOX2 DDR1 SCN1B SERPINI1 APOE GRM4 ADRA1D FGF3 GNG7 SCN4A NCKIPSD PRKACA CHRNB4 DRD2 PRKCG PIKFYVE HTATSF1 RNASE2 F7 SNRPA ITPR1 HTR2A GRIN1 RAC2 SRPK2 HTT MAP1A INA GAS7 SATB1 GRIN2A SPARCL1

Column: mmc4.xlsx-Sheet1-Shared_predictios_with_original_predictions_upon_usind_I2D_network
Caption: Table S3. MAPSD Results Using the I2D Network
Genes (53): AP4M1 CNTN1 SH3GL1 LUC7L3 SSBP1 PRPF40A EIF1AX CACNB1 CYFIP2 SRGAP3 ATP2B4 EIF4G3 RGL1 KCNJ4 POLE3 GPRASP1 EEF1E1 SORL1 PURA EIF5 LCP1 NRP2 EIF1AY APBB1 GCA CLIP2 EPHB4 UNG PRKRA REM1 SLC6A9 CEBPA SNRNP70 IL13RA1 IFI27 AATF SRI LDLR CNR1 NCKAP1 PTGER1 DLST ARFGEF2 AP3S2 UCN DEFB1 EXOSC7 CIT GTF2A2 SCAF11 RAP2A SRSF9 POLA2

Column: mmc3.xlsx-Sheet1-Unnamed_1
Caption: Table S2. MAPSD-Identified Risk Genes Which Are Targets of Available Drugs (Regardless of the Mode of Action)
Genes (38): GRIN2C ADRA1B CACNG7 GRIA4 GRIK1 PAH HCN3 PTGER1 KCNA4 GRIN3B CHRM2 CHRNA4 CNR1 KCNQ3 HRH1 IL12B CHRM1 KCNQ4 CA12 LAMC3 HCN4 SCN3A CACNG2 CACNG3 KCNQ2 TYMS HCRTR1 NDUFS7 EPHB4 GRIK3 PDE8A GNRHR CACNB1 MT-ND2 SLC12A1 SCN1A NDUFB3 GRIA1
